Paper: PMC7710510
Source: Rummagene, which extracts columns of genes from supplementary tables. Genes are given as human symbols even where the study used another organism, and not in the table's order.

Column: main.nxml--Target_gene
Caption: various genetic diseases like β-thalassemia (NCT03655678) (NCT0372832) and Kabuki syndrome 1 (NCT03855631) [246] (https://clinicaltrials.gov/). **Table 3**  The CRISPR/Cas-based cell therapy in clinical trial. DataBCL11AHBBCEP290TCR and B2MPD‐1PD1 and TCRPD-1 and TCRHPK1CCR5HPV E6/E7, 16 and 18KMT2D
Genes (6): HBB, KMT2D, CEP290, CCR5, BCL11A, MAP4K1
